Paper: PMC13672020
Gene lists read by software from the paper's tables and supplementary files (Rummagene). Names were converted to human gene symbols, whatever the organism studied; row order is not kept.

Column: v1.xml-Table_1-Primer
Genes (13): SOCS3 PTGS2 IFNA2 ISG15 SOCS2 IFNG IRF7 IDO1 IRF3 STAT1 RPLP0 SOCS1 IFNB1
